Source: Rummagene, which extracts columns of genes from supplementary tables. Genes are given as human symbols even where the study used another organism, and not in the table's order.

Genes (355): USP14, KIFBP, POGZ, TMPRSS13, TMBIM4, CYP51A1, CHST11, HPX, BMP7, CEBPG, MBOAT7, TTC27, NUP205, DCHS1, ARVCF, PRRC1, PVALB, FEN1, RAB5IF, H2AX, LDB2, LSM14A, CCDC6, ENY2, EIF4E, RSPH4A, FOXP1, BICRA, NUDT22, CYP2F1, SMYD1, ALOXE3, INSR, ESR1, HMX3, CARMIL1, RPS24, COL1A1, SRPRB, DCUN1D5, RBP1, AHSG, PGAP3, TOX4, TNNT3, STT3B, HIPK3, FIRRM, SERP1, WNK4, C3, VIL1, STMN1, RNASEH2B, OXCT1, APP, HMGCS1, SLMAP, EIF4G2, MED4, NT5C2, ZAP70, ST3GAL3, DEPTOR, DPYD, MPDU1, SULT4A1, ABHD17B, METTL3, CDK16, GSTT1, TM9SF4, CALU, SGMS1, ACSBG2, PTCH1, WT1, CINP, NT5E, RAP2B, MAT1A, OTX2, SLC26A5, DNMT3B, BTBD6, AP1S2, ASMTL, PPARA, PPIG, PYCR1, CYP8B1, HOXB3, LMO7, NOP16, HOXA2, CDC14A, NR1I2, ERLEC1, CYRIA, NDUFV1, COA3, PANK1, GAS6, GNAT1, DRAP1, GLI3, DAB2, RAB18, NT5DC2, CHERP, IRF1, EFNA5, SLU7, RXRB, GEMIN7, SAC3D1, MBD1, EDNRB, SCARF1, CBLB, DIDO1, DRG1, GNAT2, GOLT1B, C8G, SMNDC1, CHST2, UGT2A1, KRT18, SALL1, CDIPT, PARP8, SNU13, IL15, TUBGCP3, SLC24A2, TUBE1, B3GNT3, AGAP3, ACBD3, GATA3, DUS2, CELA2A, PABPC1, UBE2K, PJA2, MTX2, HABP2, P2RX4, LNPK, USP42, BCL11B, C1D, JUN, MYL9, SMARCD2, GATA4, XRCC5, TBXAS1, POLD3, SMAD1, SMYD2, CA2, SMARCC1, LPCAT4, CPAP, RPS26, LZTR1, TTC19, HIGD1A, ZNF266, DDAH1, TNNI2, ZP3, TPCN2, PLN, RBM38, CCNE1, INCENP, CCNB2, TPRA1, DDX10, DDX4, TTBK1, GLIPR2, HTRA3, CHEK2, CA7, TWSG1, SLC39A13, EFHC1, DLGAP1, SMOC2, ATL1, SH3GL3, PRSS2, STAT1, ARFGAP3, NXF1, CDC123, TMEM263, CKM, GATA2, CHIT1, NR6A1, KMT5A, CELA1, DRC2, PFKFB1, IRX5, EXOSC10, ABO, CIAO2B, GPR85, HYAL1, NDUFA11, NSUN2, OXA1L, PIGY, MSTN, NCOA4, TK2, RBP4, NMRK2, ACTN3, ELOVL6, SULT6B1, S100A1, CTTNBP2, PPP1R3B, FKBP5, CPNE2, DAP3, CEL, GSTO1, MMP13, LAD1, STARD3NL, NR2F6, POU3F1, GJC1, ABHD2, SHQ1, C7, SLC3A2, SERPINA1, GPBP1L1, UBE2G1, DSG2, OR2Y1, NDEL1, CTDP1, TARBP2, DIAPH1, CXXC5, NKX2-8, ASAP2, BAX, LYZ, CHIA, PAX9, MYL1, MSL1, BMS1, SYT13, COX5B, MYH7, STAU2, BRD7, COL10A1, MT1A, CTBP1, RGR, PDCD7, TMPO, CRH, ECPAS, ABCB4, CYP1A1, QSOX1, NFIL3, CYP2C19, RFX2, CDC25A, CLDN4, STK17A, UBE2T, GET1, PPRC1, SHKBP1, PSMB7, CYP11A1, BMP15, EML4, KDM2A, GADD45B, TOP1, KATNAL1, SSH1, AP3S2, PLP1, ZIC2, PRIM1, ZEB1, PRDX1, NPTX1, EXD2, MAP7, PRR12, MPP2, PDC, CELF2, BMP3, NUP214, NT5C1A, CES2, TNNC2, CPN1, MTA2, SPSB4, IVNS1ABP, CWC25, MRPS6, KIF2C, TUBA1A, P4HA1, POLR2E, PRC1, DPF2, SENP3, TXNDC12, PMP22, NAT9, STARD3, AGXT, WDR76, CPA1, APOB, PAX6, CAMTA1, MMP2, ZFYVE26, MED13, VDAC1, USP15, NCAM2, DYNLL2, DLX2, NASP, EHD1, ATP6V0A2, SYPL1, GRPEL1, RBBP6, DCTPP1
Column: 1471-2164-11-553-S1.xls-Sheet1-Gene_symbols
Caption: under normal zinc supply at each time point. Genes having a fold-change greater than **1**  Additional file 1Genes displaying significantly altered expression under zinc supplementation. An annotated list of genes called significantly regulated with more than 1.8-fold change, compared to control, and FDR = 0.1 (N = 4 or 5) at one or more time points between 8 hours and 14 days. The total number of samples analysed by microarray was 50. Annotation provided was determined by mapping the reporter sequences using megablast allowing 2 bp mismatches to Ensembl (Zv5), Refseq and Genebank. Genebank matches were used to retrieve the relevant Unigene Cluster ID and gene names (as provide in the table) and used to determine the associated human orthologues for which the unigene ID and gene symbol is also provided. The fold change in expression at each time point is also provided expressed relative to time match control  Click here for file

Genes (54): MTA2, OTX2, RFX2, NR1I2, DRAP1, NR2F6, IRX5, MED4, TARBP2, PAX9, NCOA4, HMX3, DPF2, WT1, SMARCC1, SMARCD2, KDM2A, RXRA, IRF1, SMAD1, NR6A1, DIDO1, CTDP1, CCNE1, GATA2, POLR2E, SALL4, NFIL3, SALL1, PAX6, GLI3, GATA4, JUN, SMYD1, HOXB3, ESR1, POU3F1, ZEB1, PYCR1, RAB5IF, FOXP1, MBD1, HOXA2, GATA3, IVNS1ABP, STAT1, CEBPG, UBE2K, MED13, HIPK3, BCL11B, NKX2-8, DLX2, PPARA
Column: 1471-2164-11-553.nxml--Human_homologuea
Caption: and 'nuclear receptors', with 33 genes denoted 'transcription factor activity' (P = 0.003) and **2**  Genes with Gene Ontology annotation 'positive regulation of transcription, DNA-dependent' significantly regulated in zebrafish gill by zinc supplementation for 8 h to 14 days as indicatedTHRAP1HIP2POLR2EGLI3TARBP2NR1I2PAX6GATA4JUNSMARCC1HOXA2PPARASALL1SMAD1BCL11BCCNE1DPF2ESR1NCOA4FOXP1MBD1SMARCD2IVNS1ABPHIPK3NFIL3HMX3NKX2-8WT1TCF8RXRAOTX2NR6A1IRX5SALL4PAX9GATA3MED4HOXB3IRF1GATA2STAT1DLX2FBXL11POU3F1C20orf24NR2F6C14ORF92DRAP1MTA2SMYD1CEBPGDIDO1PYCR1CTDP1RFX2

Paper: PMC3091702
